Paper: PMC11363999
Gene lists read by software from the paper's tables and supplementary files (Rummagene). Names were converted to human gene symbols, whatever the organism studied; row order is not kept.

Column: mmc1.docx-0-10_common_elements_in_Human_TFDB_and_HOX_genes
Genes (10): HOXA11 HOXA13 HOXA6 HOXA7 HOXA9 HOXB13 HOXB9 HOXC6 HOXD10 HOXD13

Column: mmc1.docx-0-12_common_elements_in_GTRD_and_HOX_genes
Genes (12): HOXA1 HOXA2 HOXA4 HOXA5 HOXA6 HOXA9 HOXB13 HOXB8 HOXC13 HOXC5 HOXC8 HOXC9

Column: mmc1.docx-0-the_union_of_these_common_elements
Genes (20): HOXA1 HOXA11 HOXA13 HOXA2 HOXA4 HOXA5 HOXA6 HOXA7 HOXA9 HOXB13 HOXB8 HOXB9 HOXC13 HOXC5 HOXC6 HOXC8 HOXC9 HOXD10 HOXD13 HOXD9
